Gene lists read by software from the paper's tables and supplementary files (Rummagene). Names were converted to human gene symbols, whatever the organism studied; row order is not kept.

Genes (2233): AAGAB, AARS1, AASDHPPT, ABCA1, ABCA2, ABCA6, ABCB8, ABCC3, ABCC6, ABCE1, ABCG2, ABHD10, ABHD6, ABLIM2, ABO, ABR, ACACB, ACAP3, ACBD5, ACKR3, ACLY, ACOT7, ACOXL, ACP6, ACSF2, ACSL3, ACSL4, ACSL5, ACSS2, ACTB, ACTG1, ACTL6A, ACVR1C, ADAM12, ADAM32, ADAMTS9, ADAMTSL5, ADCY2, ADCY4, ADCY6, ADCY7, ADCY8, ADCYAP1, ADGRB2, ADGRG6, ADIPOR1, ADIRF, ADM, ADM2, ADORA2A, ADRA2C, ADRM1, ADSS1, AEN, AFAP1L2, AFMID, AGFG2, AGO4, AGPAT2, AGR2, AGT, AHNAK2, AIFM2, AK7, AKAP12, AKIRIN1, AKR1A1, AKR1C1, AKT1S1, ALDH18A1, ALDH5A1, ALDH9A1, ALG10, ALK, ALMS1, ALPK1, AMIGO2, AMMECR1, AMN1, AMOTL2, ANAPC11, ANK1, ANKRD11, ANKRD36B, ANKRD36C, ANKRD42, ANKRD46, ANKRD49, ANKRD50, ANKS6, ANO10, ANO6, ANO8, ANP32E, ANTXR1, ANTXR2, ANXA2, AP1G2, AP1M1, AP2B1, APAF1, APBB3, APH1B, API5, APLP1, APOB, APOBEC3B, APOBEC3F, APOD, APPL2, APTX, AQP3, ARF3, ARF6, ARFGEF1, ARFRP1, ARG2, ARHGAP11A, ARHGAP18, ARHGAP39, ARHGAP4, ARHGAP6, ARHGDIA, ARHGEF1, ARHGEF25, ARHGEF28, ARHGEF40, ARHGEF7, ARID2, ARID3A, ARL6IP1, ARMC1, ARMC3, ARMC9, ARMCX3, ARMCX5, ARPC5, ARPC5L, ARPP19, ARSB, ARVCF, ASAP2, ASAP3, ASCL1, ASIC2, ASIC3, ASL, ASNS, ASPH, ASXL2, ATAD2, ATAD3A, ATF2, ATF5, ATG101, ATL3, ATM, ATMIN, ATOH8, ATOSA, ATP5PF, ATP6V0C, ATP6V0D1, ATP6V0E1, ATP6V1G1, ATP7B, ATRIP, ATXN1, ATXN1L, ATXN2L, AURKB, AXIN2, B3GALT2, B3GNT5, B4GALNT3, B4GALT6, BAALC, BABAM1, BAIAP3, BAMBI, BANF1, BAZ2A, BBC3, BBS1, BCAM, BCAR3, BCAS2, BCAT1, BCL11A, BCL2L11, BCL2L13, BCL9L, BDKRB2, BEST1, BHLHE41, BICRA, BICRAL, BIRC5, BLM, BLNK, BLOC1S2, BLTP2, BLTP3A, BMAL1, BMERB1, BMP7, BMP8B, BMPR1B, BMPR2, BOC, BOD1, BOLA1, BOP1, BORCS5, BPNT1, BPNT2, BRD1, BRD3OS, BRINP3, BSCL2, BSDC1, BTAF1, BTG1, BZW2, C11orf24, C1QTNF1, C1QTNF3, C1orf52, C20orf204, C20orf96, C2CD2, C2CD2L, C2CD3, C5, C5orf34, CA11, CA8, CACNA1G, CACNA2D2, CACNB3, CADM1, CALCOCO2, CALU, CAMK2G, CAMSAP1, CAMSAP2, CANX, CAP2, CAPN1, CAPN10, CAPRIN2, CARD10, CARS1, CASD1, CASK, CASP7, CASTOR2, CASZ1, CAVIN1, CAVIN2, CBFB, CBLB, CBS, CBX3, CBX4, CC2D1A, CCDC117, CCDC14, CCDC159, CCDC167, CCDC174, CCDC187, CCDC191, CCDC22, CCDC33, CCDC34, CCDC50, CCDC78, CCN1, CCN2, CCN3, CCNA2, CCNB1, CCND3, CCNE2, CCNG2, CCNJ, CCNL1, CCNYL1, CCSAP, CCT5, CD151, CD2AP, CD2BP2, CD46, CD68, CDC23, CDC25A, CDC25B, CDC25C, CDC42BPG, CDC42EP1, CDC42EP4, CDC45, CDC5L, CDCA2, CDCA4, CDCA5, CDCA7L, CDH16, CDH17, CDH24, CDH6, CDK12, CDK14, CDK18, CDK2AP1, CDK5RAP1, CDK6, CDKAL1, CDKN1A, CDKN2C, CDKN2D, CEACAM1, CEBPB, CEBPG, CEBPZ, CELF3, CELF4, CELSR2, CEMIP, CENATAC, CENPE, CENPF, CENPK, CENPM, CENPQ, CENPU, CENPW, CEP104, CEP120, CEP135, CEP55, CEP57, CEP76, CEP85, CEP97, CETN2, CFAP119, CFAP44, CFAP61, CFAP65, CFL1, CFL2, CGNL1, CHAC1, CHAF1B, CHCHD10, CHCHD2, CHEK1, CHGA, CHID1, CHMP4B, CHORDC1, CHP1, CHPF, CHRD, CHRNA3, CHST12, CHST15, CIB2, CILK1, CIMAP3, CIMIP2C, CIP2A, CISD1, CKAP2L, CKAP4, CKAP5, CKMT1A, CKMT1B, CLCN3, CLIC4, CLINT1, CLIP2, CLK2, CLSTN2, CLSTN3, CLTC, CLUH, CMAS, CMBL, CMC2, CMPK1, CMSS1, CMTM7, CMTR1, CMTR2, CNBP, CNOT6, COCH, COIL, COL18A1, COL1A1, COL22A1, COL4A5, COL6A1, COPS3, CORO1B, CORO1C, CORO2B, CORO6, COTL1, COX7A2L, COXFA4L2, CPLX1, CPM, CPSF2, CPT1A, CPVL, CRACD, CRCP, CREB5, CRIM1, CRIP2, CRTC2, CSE1L, CSNK1A1, CSNK2A2, CSRNP1, CTH, CTHRC1, CTNNA1, CTNS, CTPS1, CTSD, CTSZ, CTU2, CTXN1, CUL2, CWF19L1, CWF19L2, CXCL12, CYB5B, CYB5D1, CYB5R3, CYC1, CYCS, CYLD, CYP19A1, CYP1A1, CYP26B1, CYTH3, DACH1, DAG1, DAP3, DAPK3, DARS2, DAZAP2, DBN1, DBP, DBT, DCAF15, DCAF16, DCAF7, DCP1A, DCP2, DCPH1, DCTN5, DCUN1D5, DDAH1, DDC, DDHD2, DDI1, DDIAS, DDIT3, DDIT4, DDR1, DDX11, DDX39A, DDX50, DDX54, DDX6, DEF8, DEK, DENND4A, DENND4C, DENND6A, DENND6B, DEPDC1, DEPDC1B, DEPTOR, DERA, DERL3, DESI2, DFFA, DGCR8, DGKD, DGKH, DHCR7, DHRS2, DHRS3, DHX40, DHX9, DIAPH3, DIP2B, DIPK1B, DIPK2A, DIRAS3, DIS3, DISC1, DKK1, DLG4, DLG5, DLX1, DMKN, DMTN, DNAH1, DNAH12, DNAH5, DNAH7, DNAJC13, DNAJC18, DNAJC9, DNALI1, DOC2B, DOCK11, DOCK4, DOCK9, DONSON, DPP4, DPYSL3, DRAM2, DRC9, DSCAML1, DSG2, DSN1, DSP, DTYMK, DUS4L, DUSP11, DUSP16, DUSP4, DUSP5, DUSP8, DUT, DYNC1I2, DYNC1LI2, DYNC2H1, DYNC2I1, DYNLT3, DYRK1B, E2F1, EBAG9, ECE1, ECM1, EDA, EDEM1, EEF2KMT, EFCAB6, EFHC1, EFNA1, EFNA3, EFNA5, EGLN1, EID3, EIF1, EIF1AY, EIF2B3, EIF2S1, EIF2S2, EIF2S3, EIF3C, EIF4B, EIF4EBP2, EIF4G2, EIF5A2, ELAC2, ELAPOR1, ELAVL2, ELF3, ELFN2, ELOA, ELOF1, ELP4, EME1, EME2, EMG1, EML3, EML6, EMP1, EMP2, ENAH, ENC1, ENPP1, ENPP2, ENTREP3, EOGT, EPAS1, EPB41L1, EPB41L4B, EPHA2, EPHA4, EPHA6, EPHB2, EPHB6, EPN1, EPPK1, EPRS1, EPS8L2, ERBB3, ERC1, ERCC5, EREG, ERGIC2, ERI2, ERLIN1, ERMP1, ERN1, ERO1A, ERP27, ESRP1, ESRP2, ESYT2, ETS2, EVPL, EXOC5, EXOC6B, EXOSC3, EXOSC5, EXOSC9, EYA3, EZH2, EZR, F10, F11R, F2R, F5, FAAP20, FADS2, FAM110A, FAM156A, FAM156B, FAM167A, FAM168A, FAM171B, FAM174B, FAM219A, FAM222A, FAM227A, FAM234B, FAM81A, FAM8A1, FANCD2, FANCI, FANCM, FARP1, FASTK, FAXDC2, FBF1, FBLIM1, FBN1, FBRS, FBXL17, FBXO2, FBXO21, FBXO28, FBXO44, FBXO45, FBXW2, FBXW5, FCHO1, FDX1, FEM1C, FERMT2, FERRY3, FGD4, FGFR2, FHAD1, FHIP1A, FIRRM, FITM2, FKBP3, FKBP5, FKTN, FLRT2, FMC1-LUC7L2, FMNL3, FNDC10, FOS, FOSL2, FOXA2, FOXN2, FOXO3, FOXP4, FOXQ1, FPGT, FREM2, FRK, FRMD3, FRMD6, FRY, FTH1, FTL, FUS, FUT1, FXN, FXYD5, FZD4, FZD5, FZD6, G3BP1, G3BP2, G6PD, GABBR1, GABPB1, GABPB2, GADD45A, GADD45G, GALNS, GAPVD1, GAREM1, GARNL3, GARS1, GAS2L1, GAS2L3, GASK1B, GATAD2B, GBA1, GBA2, GCH1, GCNT2, GDA, GDF11, GDF15, GEM, GEMIN2, GGH, GGNBP2, GHDC, GID8, GINS1, GINS3, GINS4, GJB1, GJB7, GLCCI1, GLDN, GLI3, GLRA3, GLRX5, GLS, GLUL, GMEB1, GMNN, GNAZ, GNB1, GOLGA3, GOLGA4, GOLT1B, GOPC, GOT1, GPAA1, GPAM, GPC1, GPD2, GPN3, GPR155, GPR35, GPRC5B, GPRC5C, GPS1, GPT2, GRAMD1A, GREB1L, GRHL1, GRIN2A, GRK2, GRM4, GRPEL1, GRPEL2, GRWD1, GSTCD, GSTK1, GSTM2, GSTM3, GTF2A1, GTF3A, GTPBP2, GTPBP4, GTPBP6, GUCY2C, GULP1, GXYLT1, GZF1, H1-0, H1-10, H1-2, H1-3, H1-4, H2AC11, H2AC12, H2AC13, H2AC21, H2AC25, H2AC6, H2AX, H2AZ1, H2AZ2, H2BC10, H2BC11, H2BC12, H2BC13, H2BC15, H2BC17, H2BC21, H2BC26, H2BC4, H2BC5, H2BC6, H2BC8, H2BC9, H3-3A, H3-3B, H3C10, H3C14, H3C2, H3C3, H3C4, H3C6, H3C7, H3C8, H4C1, H4C11, H4C14, H4C15, H4C16, H4C2, H4C3, H4C4, H4C5, H4C8, H4C9, HACL2, HAGH, HARBI1, HASPIN, HAUS2, HAUS4, HBA1, HBS1L, HCCS, HCFC1, HCN2, HCN3, HDAC7, HDIP1, HES1, HES4, HES6, HEY2, HID1, HIF1AN, HIP1, HIP1R, HIPK1, HIPK3, HJURP, HLA-B, HMGB2, HMGB3, HMGCS1, HNF4G, HNRNPA0, HNRNPA1, HOOK3, HOPX, HOXA10, HOXB8, HPN, HPRT1, HRAS, HS2ST1, HS3ST4, HS6ST1, HSD17B1, HSD3B7, HSP90B1, HSPA1A, HSPA8, HSPB1, HSPB7, HTR1B, HTR1D, HYCC2, HYDIN, IARS1, IBA57, ICAM1, ICAM5, ICMT, ID2, ID3, ID4, IDS, IER2, IER3, IFIH1, IFNGR2, IFT140, IFT22, IFT70A, IFT70B, IGF2BP1, IGFBP5, IGFBPL1, IGFN1, IGSF10, IGSF3, IHH, IL10RB, IL12RB2, IL13RA1, IL1B, IL31RA, IL6R, IL6ST, IMMT, IMPA1, IMPA2, ING1, INHBA, INHBE, INKA2, INO80B, INPP1, INPP4B, INPPL1, INSM1, INSR, INTS1, INTS3, IPO4, IPO8, IQCB1, IQCE, IQCH, IQCK, IQGAP2, IRF2BPL, IRF9, IRS1, IRX5, ISG20, ISL2, ISOC1, ITGA3, ITGA9, ITGB5, ITGB8, ITM2B, ITPKB, ITPKC, ITPR2, ITPRID1, ITPRID2, IZUMO1, JAK2, JHY, JKAMP, JMJD4, JMJD7, JMJD7-PLA2G4B, JMY, JOSD1, JPT1, KARS1, KAT2A, KBTBD4, KCNA2, KCNAB2, KCNB2, KCNE4, KCNH3, KCNH6, KCNJ13, KCNJ3, KCNK3, KCTD10, KCTD12, KCTD17, KCTD20, KCTD21, KDELR1, KDM1A, KDM6B, KDR, KIAA0040, KIAA0319L, KIAA1191, KIAA1614, KIF11, KIF21B, KIF23, KIF2C, KIF5A, KIF5C, KIFC1, KIFC2, KIFC3, KIT, KLF13, KLF3, KLF4, KLF9, KLHL15, KLHL18, KLHL21, KLHL26, KLHL5, KMT5C, KNTC1, KPNB1, KRABD2, KRCC1, KRTCAP2, KSR2, L1CAM, L3MBTL1, LAD1, LAMA3, LAMA5, LAMB2, LAMTOR5, LANCL1, LAP3, LARP6, LAS1L, LASP1, LDB3, LDLRAP1, LGR5, LIF, LIMCH1, LIMS1, LIMS4, LINGO3, LITAF, LMBR1L, LMO4, LMO7, LMTK1, LNX1, LONRF1, LONRF2, LPAR3, LPCAT3, LPCAT4, LPGAT1, LPIN3, LPP, LPXN, LRATD1, LRATD2, LRP1, LRP10, LRP12, LRP6, LRRC25, LRRC40, LRRC57, LRRC59, LRRC8D, LSM14A, LSM4, LTBP1, LUZP1, LYNX1, LZTS2, LZTS3, MACROH2A1, MACROH2A2, MAD2L1, MAD2L2, MADD, MAFF, MAFG, MAGT1, MAMDC4, MAML2, MAMLD1, MAN1C1, MAOB, MAP1A, MAP1B, MAP1LC3B, MAP2K3, MAP2K4, MAP2K5, MAP2K6, MAP3K1, MAP3K2, MAP3K6, MAP4K3, MAP4K4, MAP6, MAPK1, MAPK10, MAPK1IP1L, MAPK3, MAPK8IP1, MAPK8IP2, MAPK9, MAPKAP1, MAPRE1, MAPT, MARCHF4, MARCHF5, MARCKS, MARK1, MARS1, MARVELD1, MARVELD3, MAST3, MAST4, MASTL, MATCAP2, MATN2, MATR3, MBD4, MBP, MCF2L, MCFD2, MCM10, MCM7, MCM8, MCRIP1, MCTP1, MDM2, ME1, ME2, ME3, MEAK7, MED12L, MED14, MED21, MED4, MED8, MEF2A, MEIS3, MERTK, MESP1, MET, METTL4, MFNG, MGA, MGAT4B, MGRN1, MID1IP1, MIDN, MINDY2, MINDY4, MISP, MKNK2, MLLT1, MLLT11, MLLT3, MLX, MLXIPL, MMP16, MMP2, MMRN2, MMS22L, MN1, MNX1, MOB1A, MOB3A, MOCOS, MON1B, MOXD1, MPG, MPPED1, MPV17, MPZL3, MRE11, MRPL17, MRPL18, MRPL19, MRPL24, MRPL3, MRPL34, MRPL38, MRPL4, MRPL46, MRPL52, MRPL58, MRPS16, MRPS2, MRPS23, MRPS26, MS4A8, MSL3B, MSMO1, MST1, MT1X, MT2A, MTFR2, MTHFD1L, MTHFD2, MTMR11, MTMR12, MTMR9, MTO1, MTPN, MTR, MUC1, MUC5B, MUS81, MXD1, MXD3, MXD4, MXI1, MYB, MYBL2, MYDGF, MYEF2, MYH15, MYLK, MYO1A, MYO7A, MYOF, MYRF, MZT1, NAA20, NAA30, NAA60, NAB1, NAE1, NAGK, NAMPT, NANP, NAPA, NAV1, NAV2, NBPF14, NBPF20, NCAPG, NCAPG2, NCAPH2, NCEH1, NCKAP5, NCKAP5L, NCOA3, NCR3LG1, NDC1, NDC80, NDE1, NDNF, NDRG2, NDUFA1, NDUFA9, NDUFS1, NEB, NEBL, NECAP1, NEDD4L, NEDD9, NEFM, NEGR1, NEK11, NEK7, NEMP1, NEURL1, NEUROD1, NFASC, NFAT5, NFYA, NGRN, NHLH2, NHLRC3, NID1, NIF3L1, NINJ1, NIP7, NIPAL2, NIT1, NKD1, NKX2-2, NLE1, NLGN2, NNMT, NOB1, NOMO1, NOMO3, NPAS3, NPIPA7, NPIPA9, NPM1, NPNT, NPTN, NPTXR, NQO1, NR0B1, NR1D1, NR1D2, NR2F1, NR2F2, NR3C1, NR5A2, NR6A1, NRARP, NRAS, NRBF2, NRCAM, NRIP3, NRP2, NSF, NSMF, NSUN2, NSUN5, NT5DC2, NT5DC3, NTMT1, NUBP2, NUCLEOLIN, NUDT15, NUDT19, NUDT4, NUDT5, NUFIP2, NUP43, NUP50, NUP85, NXPH1, NYNRIN, OAS1, OAZ1, OBSCN, ODAD4, ODC1, OLFM2, OPN3, ORC5, ORMDL3, OSGIN1, OSMR, OTULIN, OVOL1, P2RX6, P2RY14, P3H3, PABPC1L, PABPN1, PACS1, PACSIN3, PAFAH1B1, PAFAH1B3, PAIP2B, PAK2, PAK4, PALLD, PALM2AKAP2, PANK4, PARD6B, PARK7, PARP15, PARP2, PARP3, PARPBP, PAX9, PBRM1, PBX1, PBXIP1, PC, PCBP4, PCDH1, PCDH9, PCDHGC3, PCGF2, PCK2, PCLAF, PCOLCE, PCSK9, PDCD6, PDE2A, PDE4DIP, PDE9A, PDF, PDGFB, PDIA4, PDK2, PDK4, PDLIM3, PDLIM5, PDRG1, PDXK, PDZD11, PDZD8, PDZRN3, PEBP1, PEG10, PELI1, PELI2, PER1, PER2, PER3, PEX2, PFDN1, PFKFB4, PGAM1, PGAP3, PGGT1B, PGM1, PGM2L1, PGP, PGRMC2, PHACTR2, PHC2, PHGDH, PHGR1, PHLDA2, PHLDB1, PHLDB2, PHTF1, PIAS3, PIBF1, PIEZO1, PIF1, PIGA, PIGC, PIGW, PIMREG, PINK1, PIR, PJA2, PKD1, PKHD1, PKMYT1, PLA2G12A, PLA2R1, PLAU, PLBD1, PLCD3, PLCH1, PLCH2, PLCXD3, PLD1, PLEKHA1, PLEKHA2, PLEKHA3, PLEKHG5, PLEKHG6, PLEKHH2, PLEKHM3, PLEKHN1, PLGLB2, PLK2, PLK4, PLLP, PLPP2, PLPPR3, PLRG1, PLS3, PLXNB1, PLXNB2, PLXNC1, PLXND1, PMAIP1, PMFBP1, PNRC1, POC1B-GALNT4, PODXL, PODXL2, POFUT2, POLDIP3, POLQ, POLR3E, POM121C, POTEE, POTEF, POU2AF3, PPEF2, PPFIBP1, PPIA, PPIB, PPID, PPL, PPM1K, PPP1R12B, PPP1R15B, PPP1R3E, PPP2CA, PPP2R3C, PPP4R1, PPP4R4, PPT2, PQBP1, PRDM4, PRDM8, PRDX1, PRIM2, PRKACB, PRKAR1B, PRKCD, PRKCG, PRKCI, PRMT2IP, PRMT5, PROSER1, PRPS1, PRR11, PRRC2C, PRXL2A, PSAP, PSAT1, PSMA7, PSMB3, PSMC1, PSMD11, PSMD13, PSMD14, PSMD4, PSPH, PSTPIP2, PTBP3, PTCD2, PTCHD4, PTF1A, PTGER3, PTGER4, PTGES2, PTGFRN, PTK2B, PTMA, PTP4A3, PTPMT1, PTPN1, PTPN13, PTPN14, PTPN18, PTPN21, PTPN9, PTPRA, PTPRN, PUSL1, PYCR1, PYGL, PYGO2, PYROXD1, QDPR, QSOX2, RAB11FIP2, RAB17, RAB33B, RAB36, RAB3B, RAB3D, RAB40B, RAB43, RAB5C, RAB7A, RAB8A, RAD23B, RAD51, RAD51AP1, RAI14, RALA, RALBP1, RALGAPA2, RALGPS1, RALGPS2, RANBP17, RAP1GAP2, RAP2A, RAP2C, RAPGEF1, RAPGEF2, RAPGEF4, RAPGEF5, RARA, RARG, RASAL2, RASD1, RASIP1, RASSF1, RASSF10, RASSF6, RAVER2, RB1CC1, RBBP5, RBBP8, RBCK1, RBM12, RBM14, RBM38, RBM42, RBM8A, RBPJ, RCAN3, RCC1, RCC1L, RCOR2, RDX, RECQL, RECQL4, REEP6, RET, RETREG1, RETREG3, RFC3, RFFL, RFTN1, RFWD3, RFX2, RFX3, RFX6, RFX7, RGCC, RGL3, RGPD5, RGPD6, RGS16, RGS4, RGS6, RHOBTB1, RHOBTB2, RIC1, RIC8B, RIMBP2, RMI2, RNASEH2A, RNASEH2B, RNASEH2C, RNF114, RNF126, RNF138, RNF14, RNF152, RNF207, RNF213, RNF32, RNF4, RNH1, RNPC3, RNPEPL1, RNPS1, RORA, RPA3, RPAIN, RPGR, RPL23, RPL4, RPS12, RPS6KA2, RPS6KA3, RPS6KC1, RRAS, RRAS2, RRM2, RRM2B, RRN3, RRP9, RSBN1, RTF1, RTN4RL1, RUMY2, RUSC1, S100A3, S100A4, S100A6, S100P, S100PBP, S1PR2, SAAL1, SACK1H, SAE1, SALL2, SAMD10, SAMD5, SAMD8, SAP130, SAP30BP, SAPCD2, SAR1A, SAR1B, SARS1, SATB1, SATB2, SBK1, SBNO1, SCAF11, SCAMP1, SCAMP5, SCAND1, SCAP, SCCPDH, SCG2, SCML1, SCN3A, SCNN1A, SCOC, SCRT1, SCUBE2, SCUBE3, SDC1, SDE2, SEC11C, SEC14L1, SEC22B, SEC23A, SEC23IP, SEC24B, SEC62, SECISBP2L, SEL1L, SELENOH, SELENOK, SELENON, SELENOP, SEMA3F, SEMA4B, SEMA4F, SEMA4G, SEPTIN11, SEPTIN3, SEPTIN9, SERF1B, SERGEF, SERINC2, SERP1, SERPINA10, SERPINE2, SESN2, SESN3, SEZ6, SF3A1, SFN, SGCB, SGIP1, SGMS2, SGO2, SGSH, SGSM2, SGTA, SH2B3, SH2D4A, SH3BGRL2, SH3BGRL3, SH3BP2, SH3BP4, SH3GL1, SH3PXD2A, SH3PXD2B, SH3RF3, SH3TC1, SH3YL1, SHANK2, SHCBP1, SHF, SHISA5, SHISAL1, SHMT2, SHROOM3, SIAE, SIAH1, SIAH2, SIGLEC15, SIKE1, SIPA1L3, SIRPA, SKA1, SKIL, SKP2, SLC12A4, SLC12A6, SLC12A7, SLC12A9, SLC16A10, SLC16A9, SLC1A4, SLC20A1, SLC22A17, SLC22A5, SLC25A10, SLC25A11, SLC25A13, SLC25A23, SLC25A25, SLC25A35, SLC25A36, SLC25A6, SLC26A6, SLC29A2, SLC29A3, SLC29A4, SLC2A1, SLC2A13, SLC35D1, SLC36A4, SLC37A1, SLC37A4, SLC38A11, SLC38A2, SLC38A3, SLC38A4, SLC39A14, SLC39A4, SLC39A8, SLC3A2, SLC41A1, SLC43A1, SLC48A1, SLC4A10, SLC4A11, SLC4A3, SLC5A9, SLC6A17, SLC6A6, SLC6A9, SLC7A1, SLC7A11, SLC7A2, SLC7A5, SLC8A2, SLC9A5, SLF2, SLFN5, SLITRK2, SLITRK6, SLK, SLU7, SLX1A, SMAD2, SMAD5, SMAD6, SMAD7, SMAD9, SMAP1, SMARCA2, SMARCD2, SMC1A, SMC5, SMIM30, SMOC1, SMPD3, SNAP23, SNCA, SNCB, SNRNP48, SNRPB, SNRPE, SNTB1, SNX17, SNX9, SOCS3, SOCS5, SOD1, SOX12, SOX13, SOX4, SP5, SPAG5, SPAG6, SPART, SPATA20, SPATA33, SPCS3, SPEG, SPHK2, SPIN4, SPINK4, SPNS2, SPOUT1, SPRED1, SPRED2, SPRING1, SPRYD3, SPSB3, SPTLC2, SPTSSB, SQSTM1, SRC, SREBF1, SRGAP2B, SRGAP3, SRM, SRPRB, SRSF3, SRSF7, SRXN1, SS18, SS18L1, SSBP1, SSRP1, ST14, ST18, ST3GAL5, ST6GAL2, ST6GALNAC3, ST6GALNAC4, ST8SIA1, STARD13, STC1, STC2, STEAP3, STIMATE, STIP1, STK11IP, STK36, STK39, STK4, STK40, STON2, STRA6, STRADB, STRC, STT3A, STX18, STX1A, STX2, STXBP1, STXBP5, STXBP5L, SUCNR1, SUCO, SUMO3, SUN2, SUPV3L1, SUSD1, SUSD4, SUSD6, SV2A, SV2B, SYN1, SYNE3, SYNGAP1, SYNGR2, SYNJ2BP, SYNM, SYNPO, SYT14, SYT4, SYTL2, SYTL5, TAB2, TAF1A, TAF1C, TAGLN2, TAP2, TAPBP, TARS1, TBC1D16, TBC1D22A, TBC1D31, TBC1D9B, TBCC, TBL2, TC2N, TCF20, TCF7L1, TCOF1, TCTN2, TDG, TEAD3, TECPR1, TEDC1, TENM1, TENM4, TERF1, TES, TESC, TET1, TEX2, TEX30, TEX9, TFAM, TGFB1, TGFBR3, THBS3, THG1L, THOC1, THOC3, THOP1, TICRR, TIMM13, TIMM44, TIMM8B, TIMP2, TJP3, TK1, TLE2, TLE5, TLK1, TLN1, TLNRD1, TM9SF1, TMC4, TMED9, TMEM123, TMEM158, TMEM160, TMEM167A, TMEM178A, TMEM178B, TMEM181, TMEM184B, TMEM229B, TMEM231, TMEM233, TMEM237, TMEM39B, TMEM42, TMEM67, TMEM69, TMEM87A, TMEM8B, TMEM9, TMOD2, TMPO, TMPRSS4, TMPRSS6, TMSB10, TMSB4X, TMX4, TNFAIP2, TNFAIP3, TNFRSF10B, TNFRSF19, TNFRSF21, TNFRSF25, TNFSF12, TNKS2, TNNT1, TNPO3, TNR, TNRC6A, TNS1, TNS4, TOGARAM1, TOM1, TOM1L2, TOMM20, TOMM5, TOMM70, TOP1MT, TOR4A, TOX, TP53BP1, TP53RK, TP73, TPCN1, TPH1, TPM4, TPPP, TPPP3, TRAF4, TRAM2, TRAPPC3, TRERF1, TRIAP1, TRIB2, TRIB3, TRIM11, TRIM2, TRIM29, TRIP13, TRMT10A, TRMT5, TRNP1, TRPM4, TRUB1, TSFM, TSHZ2, TSHZ3, TSKU, TSN, TSPAN11, TSPAN12, TSPAN13, TSPAN14, TSPAN18, TSPAN3, TSPAN5, TSPAN8, TSPO, TTC39B, TTC8, TTLL12, TTLL5, TTLL6, TTPAL, TTYH2, TUBB, TUBB2A, TUBB6, TUBE1, TUBGCP3, TUBGCP6, TWF2, TXNDC9, TXNIP, TXNRD1, TYRO3, UAP1, UAP1L1, UBA3, UBALD1, UBAP2L, UBC, UBE2D4, UBE2J1, UBE2L6, UBE2QL1, UBE2S, UBE2T, UBN1, UBN2, UBXN8, UCK2, UHMK1, UHRF1, ULBP1, ULK1, UNC119, UNC5B, UNC79, UPP1, UQCC2, UQCRQ, URGCP, USP46, USP54, UTP6, UVRAG, UVSSA, VANGL2, VASP, VEGFA, VGF, VHL, VIM, VLDLR, VMA21, VPS13A, VPS18, VPS35, VPS54, VSTM2L, VWA5A, WDFY3, WDR1, WDR18, WDR59, WDR89, WFS1, WIZ, WNT4, WSB2, WWTR1, XBP1, XIRP2, XK, XPO4, XPOT, XXYLT1, YAE1, YARS1, YARS2, YBX1, YES1, YIPF4, YME1L1, YPEL3, YTHDC2, YWHAH, YWHAQ, YWHAZ, ZBED4, ZBTB10, ZBTB14, ZBTB16, ZBTB18, ZBTB42, ZBTB47, ZCCHC24, ZCCHC3, ZCCHC8, ZDHHC1, ZDHHC11, ZDHHC20, ZDHHC23, ZFAND1, ZFAND6, ZFHX2, ZFP36L1, ZFP36L2, ZFP69B, ZFTA, ZMYM3, ZNF184, ZNF217, ZNF263, ZNF28, ZNF281, ZNF300, ZNF322, ZNF362, ZNF37A, ZNF467, ZNF488, ZNF510, ZNF518A, ZNF598, ZNF622, ZNF646, ZNF652, ZNF697, ZNF701, ZNF703, ZNF704, ZNF761, ZNF768, ZNF778, ZNF782, ZNF799, ZNF800, ZNFX1, ZNHIT6, ZNRF1, ZPR1, ZSCAN31, ZSWIM5, ZSWIM8
Column: mmc2.xlsx-Supp_Table_5-Ensembl_ID
Caption: transcriptional regulator in PanNETs. From these, 46.78% were upregulated and 53.22% downregulated (Figure S2B; **Table S3**)  Data S1. Tables S3–S8

Paper: PMC10767201 (part 2 of 3)
